Paper: PMC3572021
Source: Rummagene, which extracts columns of genes from supplementary tables. Genes are given as human symbols even where the study used another organism, and not in the table's order.

Column: pone.0056077.pdf-3-Unnamed_0
Genes (7): ANOS1, C1QB, CALCRL, CCR1, SLC1A2, SSTR1, TYRO3

Column: pone.0056077.s002.xlsx-RankProd-Table_S2_RankProd_identified_DEGs_of_peirtumoral_tissues_between_epilepsy_and_non-epilepsy
Caption: (Table S1) as compared with 377 probe sets (representing 344 genes) from the RankProd (**Table S2**)  RankProd identified DEGs of peirtumoral tissues between epilepsy and non-epilepsy. *Non-parametric Rank Product approach, the Boconductor RankProd with a FDR = 0.3 applied to identify the DEGs.(XLSX)  Click here for additional data file
Genes (261): ABCA8, ABCA9, ACTR3, ADCYAP1, ADGRF5, AMIGO2, ANKS1B, ANOS1, ANXA2, APOBEC3G, APOD, AQP4, ARFGEF3, ARHGAP15, ARHGAP18, ARID5B, ARL5A, ASPN, ATP7A, B3GALT6, B3GAT2, BBS9, BCAT1, BCO1, BLTP3B, BRINP3, C16orf54, C1QB, C1S, C1orf162, CALCRL, CALHM6, CARD10, CAV1, CAVIN1, CBLN1, CCL2, CCNA1, CCR1, CD163, CD59, CD74, CD93, CDH11, CDR2, CFH, CFI, CHI3L1, CLDN23, CNDP1, COG3, COL1A1, COL1A2, COL3A1, COL5A1, COL5A2, COL6A1, COL6A3, COL8A1, CP, CPM, CRH, CSPG5, CTHRC1, CTSB, CTSC, CXCL12, CXCR4, CYP1B1, DAB2, DCBLD2, DCN, DEPP1, DIRAS3, DKK1, DLK1, DOCK9, DPYD, DTX3L, DUSP6, EGR4, EHD4, ELK3, ETS1, ETV6, EXPH5, F13A1, FBLIM1, FBLN1, FCGR2A, FN1, FNDC1, FUS, FUT9, GAPT, GBP2, GFPT1, GIMAP1, GIMAP6, GJB6, GPR17, GPX3, GRM5, HGF, HIF3A, HLA-DOA, HLA-DPB1, HLA-DQA1, HLA-DQB1, HLA-DRA, HMGB2, HMOX1, HS3ST3A1, HS3ST3B1, IFITM1, IFITM2, IFITM3, IGFBP5, IGFBP7, IKZF1, IL1R1, INHBA, IRAK3, ITGB1, ITGB5, ITGBL1, ITM2A, ITPRIPL2, JAG1, JCAD, JCHAIN, KDM5D, LAMC1, LCP1, LMF1, LRRN4CL, LTBP2, LUM, LUZP2, LYZ, MAFB, MAFF, MESD, MET, MGP, MICALL2, MKX, MOB1A, MOBP, MREG, MS4A6A, MXRA5, MYL12A, MYLK, MYO1B, NAPA, NCK1, NEFH, NEK7, NES, NIBAN1, NID1, NNMT, NPTX2, NRBF2, NRP1, NRP2, OAS2, OGN, OLFML3, PCDH15, PCSK1, PDLIM1, PECAM1, PHLDA2, PIK3AP1, PIPOX, PKIB, POSTN, PPP6C, PRKD3, PROS1, PRR18, PTPRC, RABEP1, RARRES1, RBM47, RBMS1, RBMS3, RBPMS, RHOJ, RTCA, RUNX2, SAMD9, SAMD9L, SAMSN1, SCG2, SCN7A, SCPEP1, SEMA3E, SERPINA1, SERPINA3, SERPINB1, SFN, SGO1, SHANK2, SLAMF7, SLAMF8, SLC39A8, SLC5A3, SMCHD1, SNTB2, SOAT1, SOCS3, SOCS4, SP100, SP110, SPIN3, SPOCD1, SPP1, SRGN, ST3GAL6, STC1, STEAP3, STING1, SUN1, TAC1, TCIM, TENT5A, TFCP2L1, TFEC, TFPI, TGFB1I1, THBS1, TIPRL, TMEM106A, TMEM237, TNC, TNFAIP3, TNFRSF10B, TOP3A, TPBG, TPGS2, TRIM21, TRIM38, TUB, TWIST1, UTS2, VIM, VMP1, VPS13D, VPS33B, WIF1, WWP2, YBX3, YME1L1, ZCCHC10, ZIC1, ZIC4, ZNF214, ZNF385B

Column: pone.0056077.s001.xlsx-Sheet1-Table_S1_Differentially_expressed_genes_of_peirtumoral_tissues_between_epilepsy_and_non-epilepsy
Caption: two groups. We identified 345 probe sets (representing 296 genes) using the Student T-test (**Table S1**)  Differentially expressed genes of peirtumoral tissues between epilepsy and non-epilepsy. *Student T-test, (no FDR applies), FC ≥ ±2 plus P≤0.05.(XLSX)  Click here for additional data file
Genes (233): ABAT, ABCA9, ABCC3, ABCG1, ADGRB3, ADGRL4, ADRA1A, AGAP5, AHCYL1, AMIGO2, ANKS1B, ANOS1, APOL6, ARHGAP18, ARHGEF12, ARID5B, ARL17A, ARL17B, ATP2B4, ATP6V0E1, BCO1, BRINP3, C1QA, C1QB, C1S, C1orf162, C6orf89, CADM1, CALCRL, CALN1, CAMK1, CAMK2N1, CARD10, CAVIN1, CCR1, CD163, CD52, CD59, CD86, CD93, CEMIP, CFH, CLASP2, CLCN4, CLDN23, CLEC2B, CNPY3, CNTNAP5, COL14A1, COL1A1, COL1A2, COL22A1, COL3A1, COL5A2, COL6A1, COL6A3, COPS7B, CPM, CSF2RB, CSPG5, CSRNP3, CSTA, CTSB, CTSC, CTSS, CYP1B1, DCBLD2, DCN, DDN, DKK1, DNAH6, DRC9, DTX3L, EIF2S1, ELFN2, ELK3, EML4, EMP1, ERC1, ETV6, EXPH5, FAF1, FAS, FBLIM1, FBLN1, FBXL14, FCGR2A, FNDC1, FUT9, GALR1, GART, GBP2, GCLM, GLCCI1, GRIA2, GRIA4, GSTA4, HCLS1, HIF3A, HIPK3, HLA-DQA1, HMOX1, HS6ST3, HUWE1, IFITM1, IFITM2, IGFBP7, IKZF1, IL1R1, IQGAP2, IRAK3, ISLR, ITGB1, ITGB2, KANSL1, KCTD16, KCTD4, KIAA0040, LAMC1, LCP1, LCP2, LIPA, LRRC37A2, LRRC4C, LRRTM4, LSR, LTBP2, LUZP2, LYZ, MAFB, MESD, MICAL3, MICALL2, MPPED2, MSR1, MTSS2, MX1, MXRA5, MYLK, NAPA, NDRG3, NIBAN1, NID1, NNMT, NOVA2, NRIP1, NSG2, NTRK3, OMG, OSGEP, P2RY12, PAQR6, PBX2, PCDH15, PCDHB9, PDLIM1, PECAM1, PHLDA2, PIPOX, PLAAT1, PLAT, PLP2, PLPP4, PPP6C, PRELP, PRKAB2, PRRX1, PTPRC, QTMAN, RANBP3L, RBFOX3, RBM47, RBM4B, RBMS1, RGS7, RIMBP2, RIMKLB, RUNX1, S100A16, SALL3, SAMSN1, SEMA6A, SERPINA3, SERPINH1, SET, SFRP4, SGCD, SHC1, SLAMF8, SLC13A5, SLC1A2, SLC5A3, SLC67A1, SLITRK2, SOAT1, SOX10, SP100, SP110, SPSB1, SRGN, SSBP3, SSTR1, ST6GAL2, SUSD2, SUV39H2, TAFA5, TBL1XR1, TFEC, TGFB1I1, TGFBI, TMEM132B, TNC, TNFAIP3, TNFRSF10B, TPBG, TPPP, TRIM21, TRIM38, TWIST1, TXNDC5, TYRO3, UTS2, VWA5A, WNT3, YBX3, ZBTB18, ZFHX3, ZIC4, ZNF101, ZNF226, ZNF275, ZNF337, ZNF471
